Paper: PMC12312508
Source: Rummagene, which extracts columns of genes from supplementary tables. Genes are given as human symbols even where the study used another organism, and not in the table's order.

Column: 12931_2025_3330_MOESM1_ESM.docx-0-Detected_in_Samples_1
Genes (9): GAPDH, CD81, ADAM10, HSPA8, MAPT, CD9, ARRDC1, TFR2, HLA-A

Column: 12931_2025_3330_MOESM1_ESM.docx-2-Unnamed_0
Genes (107): AMY1A, MSN, CACNA2D2, SERPINF1, CFI, MIA, CST4, CPE, RPS15A, NIF3L1, AQP1, NUTF2, CHMP1B, THBS1, NTM, KLK13, BPIFA1, ARL6, GGT1, SPCS3, FSCN1, CACNA1G, PRH1, ABCA3, ATP5F1B, SCARB2, TIMP1, GPRC5A, PYGB, LRG1, CST1, TCN1, SERPINB5, ALDOC, SFTPD, CST3, GALNT7, NPC1, CYBRD1, KRT86, CLDN18, LPO, C1orf116, ACADVL, PTPN13, RPN1, PGAM1, PLEKHA1, CPM, PLA2G4E, CST5, CD36, KLK10, GLUL, S100A9, GOT2, QPCT, TXNL1, PIP, BPIFB2, ELANE, ARRB1, IST1, CLIC3, AGR3, SUSD2, ABCE1, FUCA1, BPIFA2, CST2, LAMP3, CLIC2, SULT2B1, GALNT2, H2BC11, SLC39A8, LSR, PPL, GLOD4, RRAS, H2BC12, HLA-DRB1, GANAB, EVPL, PRR4, LTF, S100A8, CD47, H4C1, CA6, LGALS3BP, PSME2, CANX, SERPINB10, UQCRC1, H2AC4, PSPH, BPI, BKGD, MMP9, SYTL4, HLA-DRA, CD9, C2CD2L, PRTN3, ICAM1, B9D1
